Source: Rummagene, which extracts columns of genes from supplementary tables. Genes are given as human symbols even where the study used another organism, and not in the table's order.

Genes (6): PPP1R12A, NOS3, ACTA2, PDE5A, KCNJ2, PPP1R14A
Column: v1.xml-Table_1-HGNC_name

Paper: PMC4134433
